Paper: PMC11985107
Gene lists read by software from the paper's tables and supplementary files (Rummagene). Names were converted to human gene symbols, whatever the organism studied; row order is not kept.

Column: mmc2.docx-0-TNFAIP3; mmc8.docx-0-TNFAIP3
Genes (6): BIRC3 TNFAIP3 MLKL NLRP3 ZBP1 CYBB

Column: mmc4.xlsx-mmc4-genename
Genes (723): PTPN6 TIAM1 PPOX PLD4 XKR9 PLK3 SLC9B2 PIK3CG MS4A7 CRISPLD1 IL32 LGALSL COPG2 EPHB3 PPP3CA IL1R2 BATF3 LRG1 MYH10 TRABD2A SOCS1 TGM2 C1orf162 UCP2 IL7R SNX20 CPVL COL14A1 IFNK ORM1 LCA5 GIMAP4 EFEMP1 ZNF425 BHMT2 GAP43 CD14 DSCC1 DNAI7 ARHGAP18 NPAS3 TMEM129 SLCO2A1 F10 ADM SPRY1 MNDA TMEM108 LIX1 FBXL2 SMPDL3A SNTB1 LILRA6 GPR18 TBC1D8 BMAL1 MAN1A1 CD3G LYZ CD68 ASIP GULP1 XKR6 G2E3 GZMA DSG2 TMEM229A PLEKHF1 ZNF572 GPR174 SLC7A6 KIAA0040 SIGLEC1 SDC2 THSD7B SLC16A7 ANKRD46 ZNF214 COL7A1 DIO2 BIN2 WARS1 CD1C CLEC4D INHBA RGS16 PCDHB11 LAMP3 BMP2K CD48 MS4A6A DEF6 SELP NIPSNAP3B CYSLTR1 CTSB SELL GPCPD1 MPZL2 SPI1 PIK3AP1 SPEF2 SH2D1A CPA6 FCGR1A KYNU CLEC10A LGALS2 DNAJC5B SIRT4 HCK GSTA1 LIPN FAP GZMB NFE2 MYC CHRDL1 LILRA1 SIPA1L2 TACC3 OMD GLIPR1 SP140 AQP9 ZNF154 ALX4 EDN1 NLGN1 ITGA11 PLSCR1 CTSH TET1 BCL6 TRPC1 UBE2C ADARB1 CCL24 PXMP2 KCNF1 CUBN ADTRP ARHGAP11A BATF C3AR1 TLR10 AOAH GBP1 GCH1 FCRL5 MAP7 GPR37 ANPEP BTLA IL1RN TNFRSF21 S100A12 ADAMTS1 PYHIN1 ZBTB8B RSPO2 ACSL1 POLI CCDC34 EPHX2 MYO1F BTBD2 ELOVL5 FAM209A VWC2 CHI3L2 GPR135 DLX1 CLEC7A DBP TBXAS1 BAZ1A TLR1 RNASE6 IL18RAP LILRB2 P2RY13 SPP1 SEMA5A SELE DNAAF11 KCNAB2 MYO1G VAV1 CD72 TMEM9 KRT23 ESM1 GAGE10 MSR1 LDAF1 THRA CTSS FGF7 DUSP4 SAA2 AMOT COXFA4L3 KHDRBS2 ABCB6 CST7 FAM184A PSD4 LILRB1 LAMB1 ASXL3 NABP1 TMC6 PTPRE MGAT4A HSH2D ARL11 SUPT3H NCF4 NKIRAS1 RGS19 RAB31 FAM161A CASP5 GHR EFHD2 PLCD1 MAN2A1 ACTG2 CCL23 HLA-DMB ANGPT2 PTPN22 STAMBPL1 HLA-DQB2 CD226 TRAF3IP3 LACC1 HLA-DPB1 LRRN3 GPR160 CEACAM1 CD86 CXCL2 COL15A1 SLC43A2 DOCK8 ACTA2 EPB42 ITGB8 CNTN4 ZNF345 PIGM CD300LF LILRB3 KPNA2 GCA DYNLRB2 NEDD4L SLC7A1 GPR65 XCL2 ZNF114 NCF2 DPT GSTO2 IL13RA1 EPCAM BIRC3 DERL3 PAG1 DOCK2 MAB21L1 DKKL1 SPTSSB RGS7BP SEMA4A SRGN RSPH9 CPE H2BC14 CD2 LILRA2 TCF7L2 TSPAN8 COCH KIT PI3 CYP1A1 ADA LILRA5 CD80 NIBAN1 ATP6V0D2 VNN2 TNFAIP3 CNTN1 PTP4A1 TRDN ZNF404 TMC1 GPR183 SPON1 ARHGAP28 ADRB3 OSR2 SEMA3A LST1 DNAJB7 ANLN CGNL1 COL21A1 PTPN2 LYPD6 PLXNC1 SULF2 MLKL CLXN TNFAIP8 ASPM FPR3 PLEKHH2 RHOH TUBB6 HLA-DRA PLEK PARM1 LPCAT3 CHST11 LCTL COL4A1 SKAP1 TSPAN13 USP51 CD1D TNFAIP6 EDIL3 LAX1 AIM2 NUSAP1 FCER1A CMIP MAP3K8 PCDH17 CCDC148 FAM149A NRIP3 ITLN1 OLFML1 CCDC171 GBP5 KLHL34 ABHD8 TUBB8 TCEA2 ETV6 GLIPR1L2 SAMSN1 TAC1 MT1G ASAH2B LUZP2 ICOS DIRAS3 NR1H4 CEACAM4 GAD1 DDX21 SLC6A16 WAS CCL4 PRICKLE1 B4GALT6 ATP1A2 RTKN2 EREG CARD16 PRR15 CMTM7 AGBL3 ZFP2 SFRP4 EYA1 CCL3 KITLG IFI16 WIF1 ABCA1 CD163 CNTN6 SOBP PPEF1 CAPG LMO3 CD3D CHRDL2 UBE2D1 B4GALT5 NEGR1 ITGA2 PDGFD PXK APOL6 CA2 STAP1 KIF5C RGS9 C3 ABRACL MS4A1 MEGF10 SAT1 NLRP3 CD27 CCR1 SHISA9 RIN3 TCEAL5 CLEC4E SOCS3 ISG20 TNFRSF17 DDX60L TNFRSF13C RNF149 FCGR2A MZB1 SPINK13 SKA3 SDF2L1 SLIT2 CLEC12A SPAG16 BHMT SOX4 UNC80 TRPC6 CXCL1 HPSE PARP15 GPR4 LYRM7 HLA-DMA CCR2 ST8SIA4 CYTIP SLC4A7 RHPN2 ZNF711 NNMT STAT3 APBB1IP KCNJ15 CCDC152 SAA1 IFNG ADAM33 CNTNAP4 CDO1 CD74 S100A8 ACP5 RFX8 LAPTM5 LRCH2 ORM2 SH3RF1 DCLK1 PEG10 CCDC110 TOP2A SLC46A3 GK KBTBD3 NPY5R SLC29A1 RAB3B FCRL3 SYT1 TLR2 DPEP2 PPP1R3F CEACAM3 FAM209B RAPGEF2 HCLS1 USH1C SLC25A37 F13A1 DDI1 CCL18 CKS2 PKIA SPATA18 ECM2 SERP2 LSAMP TNFSF8 LGR4 SLA LTB ANKRD22 PDZRN4 CLGN ITGA5 VCAM1 PDE7A ACAP1 TSKU BBS10 CCL8 PGAP1 PARP8 PPP1R15A THRB KIF5A MYH9 SORL1 C1QB CCL2 PPBP GAPT RASSF5 PCDHB6 DKK3 CLIC2 CDH12 QPCT BACH1 EVI2A IKZF1 CXCR4 HLA-DQA1 HAPLN1 PREX1 OSMR PHIP SH3GL2 LOX PHGDH PIP5K1B NAP1L2 H2BC9 MYO6 ARHGAP9 LRRTM3 AIF1 FCGR3A AMPH GRIA3 DAPP1 PNP CR1 TASL ABHD12B CXorf65 KLHL6 ZBP1 DPP4 CTSF TAGAP FOXD2 TREM1 FBLN5 RFX5 TMEM71 PLAAT1 PRKG1 PF4V1 SELPLG OSBPL6 THEMIS PTH1R KRTAP5-1 IL3RA CACNA2D2 PPP1R26 GPR63 NOD2 SASH3 TC2N CD37 KCNE2 GYPA HCST PPP1R36 IBSP KCNK15 CD274 HPGDS ZCCHC4 S1PR4 TFEC CD84 MAML3 SOD2 TES F5 DLX6 FAM78B ZNF823 FAM114A2 CTNND2 CXCL12 CMTM8 PPP1R3G IL1A CD53 GCNT1 IGFBP4 HCAR1 BCORL1 RRM2 CTSC ITGAD CSF3R MDK FLT3 MME GTSF1 GPR141 CEBPD PLAUR ACSL5 HBZ PROX1 EVI2B LAIR2 CYBB ASPN WIPF3 GKAP1 BEND5 FAM20A ARHGEF3 RBM47 PKIB ICAM1 ITGAX H2BC18 ALOX5AP PPARG ZNF391 SLAMF1 CXCL3 SRPX2 NETO2 TCEA3 CSF1R CMBL DAPL1 COQ7 TMEM154 FNBP1L LY96 BTK TNFSF13B MAGI2 LCP1 PTPRC NAALAD2 EN1 MCOLN2 SIGLEC9 TMEM240 RNASE2 AP4S1 GPR171 PILRA NUGGC THNSL1 TMEM14A IQUB LPXN KCNK12 MVP ACADL FGL2 ALDH6A1 GZMH FCRL2 IGSF6 ANKMY2 TEK CASP4 RASGRP3 FGFR2 PTPRJ JAK2 MGP NLRP12 RAB32 HLA-DOB SLC16A10 OGN CSF2RA TYROBP COL19A1 ZNF483 MCL1 AREG MPZL3 TNFSF15 COL12A1 MEFV MOB3B STEAP1 CCL13 ENPP5 HSPA1B CCK SULT1B1 BARD1 TMEM47 CD38 SMAP2 CTLA4 FMO3 CD44 PLAU LYN EAF2 PARVG
